Gene lists read by software from the paper's tables and supplementary files (Rummagene). Names were converted to human gene symbols, whatever the organism studied; row order is not kept.

Genes (22): MACC1, GADD45B, BGN, ITGA1, MTR, S100A4, CTNNB1, GLI1, HNRNPA2B1, INHBA, VDAC2, ITGA6, FAP, DYNC2H1, MYBL2, MLH1, KIF3A, ITGA2, PTGS2, KIF7, CEACAM5, MYC
Column: cancers-13-01228.nxml--Gene_Name
Caption: the preamplification of the 27 preselected targets as described before [33] and detailed in **Table 1**  List of specific targets testedDetected in StoolsBGNCEACAM5CTNNB1DYNC2H1FAPGADD45BGLI1HMAN1B1HNRNPA2B1INHBAITGA1ITGA2ITGA6AITGA6KI67KIF3AKIF7MACC1MLH1MSH1MTRMYBL2MYCPTGS2S100A4VDAC2

Paper: PMC7998137
